Paper: PMC11286879
Gene lists read by software from the paper's tables and supplementary files (Rummagene). Names were converted to human gene symbols, whatever the organism studied; row order is not kept.

Column: 41598_2024_57402_MOESM2_ESM.xlsx-gene-TableS1_The_pre-mRNA_3_end_processing_factors
Genes (16): CLP1, CPSF1, CPSF2, CPSF3, CPSF4, CPSF6, CSTF1, CSTF2, CSTF2T, CSTF3, NUDT21, PAPOLA, PCF11, RBBP6, SYMPK, WDR33

Column: 41598_2024_57402_MOESM5_ESM.xlsx-Sheet1-TableS4_The_results_of_COX_analysis
Genes (16): CLP1, CPSF1, CPSF2, CPSF3, CPSF4, CPSF6, CSTF1, CSTF2, CSTF2T, CSTF3, FIP1L1, NUDT21, PAPOLA, PCF11, SYMPK, WDR33
